Paper: PMC10961996
Gene lists read by software from the paper's tables and supplementary files (Rummagene). Names were converted to human gene symbols, whatever the organism studied; row order is not kept.

Column: CTI2-13-e1500-s001.docx-6-Primer_name
Genes (7): GAPDH, MICA, MICB, RAET1E, ULBP1, ULBP2, ULBP3
